Paper: PMC12647762
Gene lists read by software from the paper's tables and supplementary files (Rummagene). Names were converted to human gene symbols, whatever the organism studied; row order is not kept.

Column: 41467_2025_65440_MOESM6_ESM.xlsx-Sup_Data_5A-Unnamed_1
Genes (409): RELB SERP1 CORO1A PRKCD PGAM1 ABCG1 OSM R3HDM4 ARRB2 WIPF1 C3AR1 CHD2 ATP6V0B TMSB4X RAB37 RGS18 TM6SF1 STK10 KDM6B ROCK1 VCL SSH2 CD300LB TGFBR1 CPD PLEKHA2 SNX20 GSAP CAT PIK3AP1 FGD4 CD300A ITGAM DAPK2 ARHGAP30 MYO1F ACTR3 GMIP MAFG RUNX1 CNN2 GPCPD1 ADGRG5 CAMK1D CYBA FES DAZAP2 IRF2BP2 PRR5L SLC7A8 BAZ1A SON VASP MEGF9 NECAP1 CREBBP GRAMD1B DOCK2 SVIL B2M CAMK1 IVNS1ABP SYNJ1 LMNB1 MAEA ARHGAP4 SORL1 JMJD1C MKNK1 LPCAT2 IL10RA EPB41 KLF7 FGD3 NFKBIE RNF19B IL1B SUSD1 PIM1 PTPN12 AFTPH PSTPIP2 ARPC2 LRRFIP1 TKT CHPT1 CMIP TIPARP TPM3 ZEB2 RNF144B ANKRD13A NBEAL2 SKIL PARVG ANP32A FOXO3 DACH1 SAT1 PGS1 SRRM2 KSR1 DGKD TFEB TXNIP ITPK1 CCNG2 ASAP1 NFKB2 GPR137B SEMA4D MSRB1 GPR35 RILPL2 CMTM6 MBP EIF4G2 NFKBIA ALOX15 EP300 PLCB2 MTHFS HCK PADI4 ARL4C ARAP3 LTB PDE3B MMP25 SNTB1 KIF21B NR4A3 CSF2RB CYTIP PTPRC NEDD9 TYROBP NFKBIZ RNF149 SLC7A11 PFN1 LIMS1 AGO2 RFLNB NCF4 NEK6 TES F5 PTAFR PIK3R5 SLC43A2 ACTN1 CCL4 SYK RARA TSPAN14 SYNE1 SGMS2 SPI1 STK4 GNAI2 CCR3 GPR132 DMXL2 RPS6KA1 SNAP23 HSD17B11 AKT1 MOB3A ANTXR2 MYL6 NFKB1 TAX1BP1 PYGL PDE4B DNM2 IL1A ARPC1B TBXAS1 TESC PGD ITGAX ADPGK ANKRD11 AKAP13 SORT1 ARHGDIB SKI SKAP2 TRIB1 RAC2 CXCR4 PLEK PIP5K1B MYH9 RASSF2 GAPT BTG2 IL1RAP KCTD20 SAMSN1 BASP1 HIF1A MTMR3 LCP2 APOBR VEGFA ATP2A3 FOXN2 NOTCH1 ECE1 DBNL CEBPE RASSF5 SUSD6 SLCO4C1 COTL1 ALOX5AP DOT1L HK2 POR CDC42SE1 FLOT1 GRB2 DOK3 RIN3 CYLD SPNS3 LYST FHL3 NUAK2 RFFL EEPD1 CKLF PTPN6 UNC13D HNRNPH2 TGM2 NCF2 KMT2E MYO9B DDX6 ALDOA SLC6A6 PKM SP4 SRGN ZMIZ1 EHD1 ARPC5 GPSM3 NFKBID ATP11B UBE2D3 LIMD2 STK40 RTN3 ACTR2 CD300LF CCR1 TACC1 RBPJ MED13L ATP2B1 TLE3 ARHGAP25 ITPR2 OAZ1 CHD7 RASA2 OLR1 KLHL6 MBOAT7 MAPKAPK2 SMAD7 PURB GRK2 NCF1 RUNX2 FURIN MCTP1 TRAF3 ARID3A CLEC12A PLXNC1 CIB1 ADAM8 RIPK2 BIRC3 CYFIP2 CHST15 CASS4 FGR PAXBP1 ITGB2 BRI3BP ARHGAP9 TMEM123 LAPTM5 CCPG1 SIRPA PIK3R6 MXD1 B4GALT5 TANK NIN GRINA PTP4A2 ANKRD44 SMCHD1 ZFP91 ELL2 HCLS1 TMCC3 WDR1 BRD4 UBL3 FGFR2 SEMA7A MAP2K3 KCNAB2 CD101 CDK17 IL33R TTC7B CCL3 KMT2C TMEM154 BANK1 LCP1 PIK3CB EFHD2 GMFG PSEN1 P2RY14 PICALM ANXA11 ARAP1 G0S2 LYN GPR65 SLC16A3 DENND4A FAM107B IER5 LDHA ENTPD1 FFAR2 LFNG IGF1R PRRC2C YPEL3 ELMO1 TMEM71 RAB5C RAB44 ACTB LITAF JPT1 MAML3 PTPRE CAPZA1 CYBB TALDO1 LST1 PLEKHG3 SLC12A6 CREG1 ZDHHC18 SLA DENND5A NUP98 FRY PPP1R18 TLE4 ORAI2 IKZF1 MCL1 PLCG2 PHF20L1 PREX1 CCNI WAS XPO6 PLCL2 DENND3 DOCK8 FGL2 PIM2 CHD1 CAPZB SLC25A37 RCSD1 CDKN1A STXBP5 RPS6KA2 PTPN7 VOPP1 CAP1 MANBA ADGRE1 LPIN2 TNFRSF1B PAK2 P2RY10 MAML1 ARPC3 PLAUR RHOG

Column: 41467_2025_65440_MOESM6_ESM.xlsx-Sup_Data_5B-Supplementary_Data_5B_321_EoE_transcriptome_genes
Genes (322): UBE2D3 RNF144B CD300A TAX1BP1 CMTM6 DBNL PSTPIP2 WIPF1 TANK HIF1A ELMO1 MYO1F PTPN6 RAB37 CCL4 CKLF DENND5A RTN3 RPS6KA1 PDE3B GPR35 CREG1 TYROBP KIF21B ACTR2 MEGF9 LAPTM5 PIM2 DOCK2 KDM6B SMCHD1 CYFIP2 DENND3 FGFR2 DAZAP2 CYLD LCP1 SON IKZF1 ANKRD11 ROCK1 MTHFS PIK3AP1 PTP4A2 CAMK1 ANXA11 ANKRD44 TNFRSF1B DGKD KMT2E SMAD7 GPR137B NECAP1 LFNG MED13L SSH2 ARHGAP4 TFEB TBXAS1 SAMSN1 FFAR2 RBPJ SVIL ATP2A3 NIN ARHGAP30 ASAP1 EEPD1 GSAP SYNJ1 NFKB1 TIPARP UNC13D MYL6 DMXL2 CXCR4 MOB3A NOTCH1 MCL1 PAXBP1 XPO6 NFKBIZ CASS4 YPEL3 MAP2K3 C3AR1 CCR3 ITGAX PTPN7 COTL1 ARHGAP25 CYTIP CDK17 RARA SEMA4D SIRPA RAC2 ATP2B1 ALOX5AP CHST15 CHD2 LST1 PAK2 HCLS1 ARPC3 MCTP1 B4GALT5 TTC7B ADPGK ARRB2 NFKB2 CD300LF NBEAL2 F5 HCK LYN PIK3CB NFKBIA PGS1 CSF2RB CYBA TES SUSD1 RAB44 SKAP2 TM6SF1 SPI1 MKNK1 CORO1A CEBPE SLC7A8 PARVG MAEA RASSF5 CDC42SE1 FGD3 PURB EHD1 DACH1 SGMS2 P2RY14 AKAP13 LIMD2 TMEM123 STK4 UBL3 VASP ZFP91 CD300LB APOBR TMEM154 SNAP23 CAPZA1 VCL SLC25A37 RFFL SLC16A3 ARL4C GPR65 ARPC5 TESC FAM107B VOPP1 LMNB1 ACTR3 P2RY10 PIK3R5 PLCG2 PTAFR OSM TACC1 IL1A LITAF PLCB2 FGR TLE3 IRF2BP2 ZEB2 PTPRC MAML1 SLC43A2 SNX20 TMCC3 LYST CNN2 NFKBID ELL2 RAB5C STK40 ECE1 ADGRG5 RGS18 CAT RFLNB MMP25 ARAP1 CCR1 PDE4B SORT1 ITGAM MANBA TLE4 ITGB2 NCF4 LTB RCSD1 NCF2 TRIB1 DAPK2 ALOX15 ARAP3 PKM PFN1 CCNG2 NFKBIE KLF7 FOXN2 TMSB4X RILPL2 PLEK FHL3 LIMS1 RASSF2 NUP98 PPP1R18 IL10RA PLCL2 BAZ1A BIRC3 PRRC2C TPM3 TMEM71 CMIP FGL2 VEGFA EIF4G2 PIM1 KLHL6 MAML3 PTPRE SLCO4C1 ANTXR2 PHF20L1 LCP2 TGFBR1 IGF1R EFHD2 PIP5K1B DENND4A WAS POR PLXNC1 TRAF3 ADAM8 ADGRE1 DOT1L RELB SP4 RUNX2 GPSM3 CAMK1D ARPC1B LPCAT2 EP300 HK2 PRR5L ITPR2 MXD1 CHD1 OLR1 CDKN1A DOK3 CYBB MYO9B PREX1 PSEN1 PIK3R6 RNF149 FOXO3 CCNI TKT KCNAB2 MSRB1 SYNE1 CIB1 FES ARHGAP9 SLA TALDO1 HSD17B11 CCL3 NEDD9 PICALM KMT2C RIPK2 ANP32A GAPT AFTPH SLC6A6 IL33R CAP1 CLEC12A IVNS1ABP SRGN GMFG MYH9 ARID3A ENTPD1 AKT1 PLAUR FLOT1 NEK6 PLEKHG3 PADI4 ITPK1 ATP6V0B ORAI2 CCPG1 MAFG CD101 B2M SRRM2
